Source: Rummagene, which extracts columns of genes from supplementary tables. Genes are given as human symbols even where the study used another organism, and not in the table's order.

Genes (6): BAG6, C6orf47, CLIC1, GPANK1, MSH5, PRB3
Column: 41598_2024_Article_65552.nxml-Table_3-Group

Paper: PMC11199567
